Source: Rummagene, which extracts columns of genes from supplementary tables. Genes are given as human symbols even where the study used another organism, and not in the table's order.

Genes (1574): AAMP, AARS1, AASDHPPT, ABCE1, ABCF1, ABCF2, ABHD10, ACAA2, ACADM, ACAT1, ACAT2, ACLY, ACO1, ACO2, ACOT7, ACOT9, ACSL3, ACSL4, ACTL6A, ACTN1, ACTN2, ACTN4, ACTR1A, ACTR2, ACTR3, ADAM9, ADAR, ADH5, ADI1, ADK, ADRM1, AFG3L2, AGO2, AHCY, AHCYL1, AHNAK, AHNAK2, AHSA1, AIMP1, AIMP2, AIP, AK2, AK3, AKR1B1, ALCAM, ALDH18A1, ALDH1B1, ALDH2, ALDH3A2, ALDH7A1, ALDH9A1, ALDOA, ALYREF, ANAPC7, ANP32A, ANP32B, ANP32E, ANXA1, ANXA11, ANXA2, ANXA3, ANXA4, ANXA5, ANXA6, ANXA7, AP1G1, AP2A2, AP2B1, AP2M1, APEH, APEX1, API5, APLP2, APOBEC3C, APRT, ARCN1, ARF4, ARF5, ARFGEF1, ARGLU1, ARHGDIA, ARIH1, ARL6IP1, ARL6IP5, ARL8B, ARPC1B, ARPC2, ARPC4, ARPC5L, ASMTL, ASNS, ASPH, ATAD3A, ATAD3B, ATIC, ATL3, ATOX1, ATP1A1, ATP1B1, ATP1B3, ATP2A2, ATP2B2, ATP5F1A, ATP5F1B, ATP5F1C, ATP5MG, ATP5MK, ATP5PB, ATP5PD, ATP5PO, ATP6V1A, ATP6V1B2, ATP6V1C1, ATXN2L, B2M, BAG2, BAG6, BANF1, BAX, BAZ1B, BCAP31, BCAS2, BCCIP, BCLAF1, BCR, BICD2, BLVRA, BOLA2, BPNT1, BRIX1, BROX, BSG, BTAF1, BTF3, BUB3, BUD31, BYSL, BZW1, BZW2, C19orf53, C1QBP, C1orf167, CA2, CAB39, CACYBP, CAD, CALM3, CALR, CALU, CAND1, CANX, CAP1, CAPN1, CAPN2, CAPNS1, CAPRIN1, CAPZA1, CAPZA2, CAPZB, CARS1, CAST, CAT, CBR1, CBX1, CBX3, CBX5, CCAR1, CCAR2, CCDC124, CCDC86, CCNB1, CCNY, CCT2, CCT3, CCT4, CCT5, CCT6A, CCT7, CCT8, CD151, CD2AP, CD44, CD59, CD63, CD81, CD9, CDC23, CDC27, CDC37, CDC42, CDC5L, CDK1, CDK2, CDK7, CDV3, CEBPZ, CELF1, CEP170, CFL1, CFL2, CHCHD2, CHCHD3, CHD4, CHMP1A, CHMP4B, CHMP5, CHORDC1, CHP1, CHTOP, CIAO1, CIAPIN1, CISD1, CKAP4, CKAP5, CLIC1, CLIC4, CLINT1, CLIP1, CLNS1A, CLPX, CLTA, CLTB, CLTC, CLUH, CMPK1, CNBP, CNDP2, CNN2, CNN3, CNOT1, CNPY3, COLGALT1, COMT, COPA, COPB1, COPB2, COPG1, COPS2, COPS3, COPS4, COPS5, COPS6, COPS8, COPZ1, CORO1B, CORO1C, COTL1, COX20, COX4I1, COX5A, COX5B, COX6B1, COX7A2, COX7C, CPNE1, CPNE3, CPSF2, CPSF3, CPSF6, CROCC, CRYZ, CS, CSDE1, CSE1L, CSNK1A1, CSNK2A2, CSNK2B, CSTB, CSTF2T, CTNNA1, CTNNBL1, CTNND1, CTPS1, CTR9, CTSB, CTSC, CTSD, CTSL, CTSZ, CTTN, CUL2, CUL4B, CYB5R1, CYB5R3, CYC1, CYCS, CYFIP1, CYP51A1, DAG1, DAP3, DARS1, DAZAP1, DBI, DBN1, DCTD, DCTN1, DCTN2, DCTPP1, DDB1, DDOST, DDX1, DDX17, DDX18, DDX19A, DDX19B, DDX21, DDX23, DDX24, DDX39A, DDX39B, DDX3X, DDX46, DDX5, DDX56, DDX6, DECR1, DEK, DENR, DHCR7, DHRS7, DHX15, DHX30, DHX36, DHX9, DIABLO, DIAPH1, DIMT1, DIS3, DKC1, DLAT, DLD, DNAJA1, DNAJA2, DNAJB11, DNAJC11, DNAJC19, DNAJC2, DNAJC21, DNAJC3, DNAJC7, DNAJC8, DNAJC9, DNM1L, DNM2, DNPH1, DNTTIP2, DPP3, DRG1, DSP, DSTN, DTYMK, DUT, DYNC1H1, DYNC1I2, DYNC1LI1, DYNC1LI2, DYNLL1, DYNLT1, DYSF, EBNA1BP2, ECE1, ECHS1, ECPAS, EDC4, EDF1, EEA1, EEF1A2, EEF1B2, EEF1D, EEF1E1, EEF1G, EEF2, EFHD2, EFTUD2, EHD1, EHD4, EIF1AX, EIF2A, EIF2AK2, EIF2B1, EIF2S1, EIF2S2, EIF2S3, EIF3A, EIF3B, EIF3C, EIF3D, EIF3E, EIF3F, EIF3G, EIF3H, EIF3I, EIF3K, EIF3L, EIF3M, EIF4A1, EIF4A3, EIF4B, EIF4E, EIF4G1, EIF4G2, EIF4H, EIF5, EIF5A, EIF5B, EIF6, ELAC2, ELAVL1, ELOB, ELOC, ELOVL5, ELP3, EMC3, ENO1, EPB41L2, EPHA2, EPRS1, ERH, ERLIN1, ERLIN2, ERO1A, ERP29, ERP44, ESD, ESYT1, ETF1, ETFA, ETFB, EWSR1, EXOC7, EXOSC10, EXOSC3, EXOSC7, EXOSC9, EZR, FABP5, FAF2, FAM162A, FAM3C, FAM50A, FARSA, FARSB, FASN, FASTKD4, FAU, FBL, FDPS, FEN1, FH, FHL1, FKBP3, FKBP4, FKBP8, FLII, FLNA, FLNB, FLNC, FLOT1, FLOT2, FMR1, FNTA, FRG1, FSCN1, FTHL17, FTO, FTSJ3, FUBP1, FUBP3, FUS, FXR1, G3BP1, G3BP2, G6PD, GALNT2, GANAB, GAPDH, GAR1, GARS1, GART, GBE1, GCLM, GCN1, GDA, GDI1, GDI2, GEMIN5, GET3, GFM1, GFPT1, GGH, GID8, GINS4, GLG1, GLO1, GLOD4, GLRX3, GLS, GLUD1, GMPPA, GMPS, GNA13, GNAI2, GNB1, GNG12, GNG5, GNL3, GNPDA1, GNPNAT1, GNS, GOLM1, GOLPH3, GOT1, GOT2, GPI, GPS1, GRB2, GRHPR, GRPEL1, GRSF1, GSDMD, GSK3A, GSPT1, GSPT2, GSTK1, GSTO1, GSTP1, GTF2F1, GTF2I, GTPBP4, H1-0, H1-10, H1-2, H1-3, H1-4, H1-5, H2AC20, H2AX, H3-3A, H3-7, H4C1, HACD3, HADH, HADHA, HADHB, HARS1, HAT1, HBS1L, HCCS, HCFC1, HDAC2, HDDC2, HDGF, HDGFL2, HDLBP, HEATR1, HEBP1, HEXB, HGS, HIBCH, HINT1, HINT2, HK1, HK2, HLA-A, HLA-B, HM13, HMGA1, HMGB1, HMGB2, HMGB3, HMGCS1, HMGN1, HMGN2, HMGN4, HMOX1, HMOX2, HNRNPA0, HNRNPA1, HNRNPA2B1, HNRNPA3, HNRNPAB, HNRNPC, HNRNPD, HNRNPDL, HNRNPF, HNRNPH1, HNRNPH3, HNRNPK, HNRNPL, HNRNPM, HNRNPR, HNRNPU, HNRNPUL1, HNRNPUL2, HP1BP3, HPCAL1, HPRT1, HSD17B12, HSD17B4, HSP90AA1, HSP90AB1, HSP90B1, HSPA13, HSPA1B, HSPA1L, HSPA4, HSPA5, HSPA8, HSPA9, HSPBP1, HSPD1, HSPE1, HSPH1, HUWE1, HYOU1, IARS1, IARS2, IDE, IDH1, IDH3A, IDI1, IER3IP1, IGF2BP2, IGF2BP3, IGF2R, IKBIP, ILF2, ILF3, ILK, IMMT, IMPDH2, INTS1, IPO4, IPO5, IPO7, IPO9, IQGAP1, IQGAP2, IST1, ITGA3, ITGA5, ITGA6, ITGB1, IVD, JAGN1, JPT1, KARS1, KCTD14, KHDRBS1, KHSRP, KIF11, KIF4B, KIF5B, KIFBP, KLC1, KPNA1, KPNA2, KPNA4, KPNB1, KRI1, KRT1, KRT18, KRT2, KTN1, LAMP1, LAP3, LARP1, LARS1, LASP1, LBR, LDHA, LETM1, LGALS1, LIMA1, LIMS1, LMAN1, LMAN2, LMNA, LMNB1, LMNB2, LONP1, LPCAT1, LRPPRC, LRRC47, LRRC59, LRRFIP1, LSG1, LSM2, LSM4, LTA4H, LUC7L, LUC7L2, LUC7L3, LYAR, LYPLA1, LZTFL1, M6PR, MACROH2A1, MACROH2A2, MAIP1, MAN2A1, MANF, MAP2K1, MAP2K2, MAP2K3, MAP4, MAPK1, MAPRE1, MARCKS, MARS1, MAT2A, MAT2B, MATR3, MBNL1, MCCC2, MCM2, MCM3, MCM4, MCM5, MCM6, MCM7, MCMBP, MDH1, MDH2, ME1, METAP2, MGST1, MICOS10, MICOS13, MIF, MKI67, MMS19, MPST, MRPL1, MRPL15, MRPL19, MRPL22, MRPL3, MRPL37, MRPL38, MRPL44, MRPS12, MRPS17, MRPS22, MRPS30, MRPS31, MRPS5, MRPS7, MRPS9, MRTO4, MSH2, MSH6, MSN, MT-ATP6, MT2A, MTA2, MTAP, MTCH2, MTDH, MTHFD1, MTREX, MTX2, MYBBP1A, MYG1, MYH10, MYH14, MYH9, MYL6, MYOF, NAA15, NAA50, NAE1, NAGA, NAMPT, NAP1L1, NAP1L4, NAPA, NARS1, NASP, NAT10, NAXE, NCAPD2, NCAPG, NCAPH, NCBP1, NCEH1, NCKAP1, NDUFA10, NDUFA9, NDUFAB1, NDUFAF2, NDUFC2, NDUFS1, NDUFS2, NDUFS7, NDUFV2, NELFA, NELFCD, NFKB1, NHERF1, NHP2, NIBAN1, NIBAN2, NIF3L1, NIFK, NIT2, NLN, NME1, NMT1, NNT, NOB1, NOC2L, NOL6, NOLC1, NONO, NOP14, NOP16, NOP2, NOP56, NOP58, NPC1, NPC2, NPEPPS, NPLOC4, NPM1, NQO1, NRAS, NRDC, NSA2, NSDHL, NSF, NSFL1C, NSUN2, NT5DC1, NT5E, NUCB2, NUCKS1, NUCLEOLIN, NUDC, NUDCD1, NUDT21, NUDT5, NUMA1, NUP133, NUP155, NUP205, NUP210, NUP214, NUP37, NUP93, NUTF2, OAT, OCIAD2, OGA, OGDH, OLA1, OPA1, ORC4, OTUB1, OXCT1, P4HA1, P4HB, PA2G4, PABPC1, PABPC4, PAFAH1B1, PAFAH1B3, PAICS, PAK2, PAPSS2, PARK7, PARP1, PATL1, PBK, PCBD1, PCBP1, PCBP2, PCBP3, PCM1, PCMT1, PCNA, PCYOX1, PDAP1, PDCD11, PDCD5, PDCD6, PDCD6IP, PDCL3, PDE12, PDHA1, PDHB, PDIA3, PDIA4, PDIA6, PDLIM7, PDS5A, PDS5B, PEBP1, PEPD, PES1, PEX14, PEX19, PFDN2, PFDN4, PFDN5, PFDN6, PFKM, PFKP, PFN1, PGAM1, PGAM5, PGD, PGK1, PGLS, PGM1, PGM2, PGM3, PGRMC2, PHB1, PHB2, PHF5A, PHGDH, PIK3C3, PIN1, PITRM1, PKM, PLAA, PLEC, PLEK2, PLIN3, PLOD2, PLRG1, PLS3, PMPCA, PMPCB, PNN, PNP, PNPT1, POFUT1, POLDIP2, POLE3, POLR2H, POR, PPA1, PPA2, PPAT, PPIA, PPIB, PPID, PPIL1, PPM1G, PPME1, PPP1CA, PPP1CB, PPP2CA, PPP2CB, PPP2R1A, PPP2R2A, PPP2R5D, PPP4R2, PPP4R3A, PPP5C, PPP6C, PPP6R3, PPT1, PRC1, PRDX1, PRDX2, PRDX3, PRDX4, PRDX5, PRDX6, PREB, PRKAR2A, PRKCI, PRKCSH, PRKDC, PRMT1, PRMT3, PRMT5, PROCR, PROSER2, PRP4K, PRPF19, PRPF31, PRPF38B, PRPF4, PRPF40A, PRPF6, PRPF8, PRPS1, PRPSAP2, PRRC1, PRRC2C, PSAP, PSAT1, PSIP1, PSMA1, PSMA2, PSMA3, PSMA4, PSMA5, PSMA6, PSMA7, PSMB1, PSMB2, PSMB3, PSMB4, PSMB5, PSMB6, PSMB7, PSMC1, PSMC2, PSMC3, PSMC4, PSMC5, PSMC6, PSMD1, PSMD11, PSMD12, PSMD13, PSMD14, PSMD2, PSMD3, PSMD4, PSMD6, PSMD7, PSMD8, PSME1, PSME2, PSME3, PSMF1, PSPC1, PTBP1, PTBP2, PTDSS1, PTGES2, PTGES3, PTGR1, PTK2, PTMA, PTPN1, PTPN11, PUF60, PUM3, PWP1, PXN, PYCR2, PYGB, PYGL, QARS1, QKI, QSOX2, RAB10, RAB11B, RAB13, RAB14, RAB18, RAB1A, RAB1B, RAB2A, RAB32, RAB35, RAB4A, RAB5A, RAB5C, RAB6A, RAB7A, RABGAP1, RAC1, RACK1, RAD23B, RAD50, RAI14, RALA, RALY, RAN, RANBP1, RANBP2, RANGAP1, RAP1A, RAP2B, RARS1, RB1, RBBP4, RBBP7, RBM12, RBM14, RBM25, RBM28, RBM39, RBMX, RCC1, RCC2, RCL1, RCN1, RDX, RECQL, REEP5, REXO2, RFC2, RFC3, RFC4, RFC5, RGS10, RHEB, RHOA, RHOT2, RIOX2, RNH1, RNMT, RNPEP, RO60, RPA1, RPA2, RPA3, RPAP3, RPF2, RPL10, RPL10A, RPL11, RPL12, RPL13, RPL13A, RPL14, RPL15, RPL17, RPL18, RPL18A, RPL19, RPL21, RPL22, RPL22L1, RPL23, RPL23A, RPL24, RPL26L1, RPL27, RPL27A, RPL28, RPL29, RPL3, RPL30, RPL31, RPL32, RPL34, RPL35, RPL35A, RPL36, RPL36A, RPL37A, RPL38, RPL4, RPL5, RPL6, RPL7, RPL7A, RPL7L1, RPL8, RPL9, RPLP0, RPLP2, RPN1, RPN2, RPS10, RPS11, RPS12, RPS13, RPS14, RPS15, RPS15A, RPS16, RPS17, RPS18, RPS19, RPS2, RPS20, RPS21, RPS23, RPS24, RPS25, RPS26, RPS27, RPS27A, RPS28, RPS29, RPS3, RPS3A, RPS4X, RPS5, RPS6, RPS7, RPS8, RPS9, RPSA, RRAS2, RRBP1, RRM1, RRP12, RRP9, RRS1, RSF1, RSL1D1, RTCB, RTN3, RTN4, RTRAF, RUVBL1, RUVBL2, RWDD1, S100A10, S100A11, S100A13, S100A16, S100A6, SACM1L, SAE1, SAFB, SAMHD1, SAMM50, SAP18, SAR1A, SAR1B, SARNP, SARS1, SARS2, SART1, SART3, SBDS, SCAMP1, SCAMP3, SCARB2, SCFD1, SCRN1, SCYL1, SDCBP, SDE2, SDHA, SDHB, SDHD, SEC13, SEC22B, SEC23A, SEC23IP, SEC24C, SEC24D, SEC31A, SEC62, SEC63, SEH1L, SEPTIN11, SEPTIN2, SEPTIN7, SEPTIN9, SERBP1, SERPINH1, SET, SF1, SF3A1, SF3A3, SF3B1, SF3B2, SF3B3, SF3B4, SF3B6, SFN, SFPQ, SFXN1, SGTA, SH3GL1, SH3GLB1, SHMT2, SKP1, SLC16A1, SLC25A1, SLC25A11, SLC25A13, SLC25A22, SLC25A24, SLC25A3, SLC25A4, SLC25A5, SLC25A6, SLC2A1, SLC35A4, SLC38A1, SLC38A2, SLC3A2, SLC4A1AP, SLC7A1, SLC7A5, SLCO4A1, SLK, SLTM, SMARCA5, SMARCC1, SMARCE1, SMC1A, SMC2, SMC3, SMC4, SMCHD1, SMS, SMU1, SMYD2, SNAP23, SND1, SNRNP200, SNRNP70, SNRPA, SNRPA1, SNRPB, SNRPB2, SNRPC, SNRPD1, SNRPD2, SNRPD3, SNRPF, SNU13, SNW1, SNX2, SNX3, SNX6, SNX9, SORD, SP1, SPAG9, SPCS2, SPCS3, SPR, SPTAN1, SPTBN1, SPTLC1, SQSTM1, SRM, SRP14, SRP54, SRP72, SRPK1, SRPRA, SRPRB, SRRM1, SRRM2, SRRT, SRSF1, SRSF2, SRSF3, SRSF4, SRSF5, SRSF6, SRSF7, SRSF9, SSB, SSBP1, SSR1, SSRP1, ST13, STAT1, STAU1, STIP1, STK26, STK4, STMN1, STOML2, STRAP, STT3A, STXBP3, SUB1, SUCLA2, SUCLG1, SUCLG2, SUGT1, SUMO1, SUMO2, SUPT16H, SUPT5H, SUPT6H, SWAP70, SYNCRIP, SYNM, TAF15, TAGLN2, TALDO1, TAPBP, TARDBP, TARS1, TAX1BP3, TBCA, TBCB, TBCE, TBL1XR1, TCEA1, TCERG1, TCOF1, TCP1, TECR, TFAM, TFB1M, TFB2M, TFG, TFRC, TGM2, THOC3, THOP1, THRAP3, TIAL1, TIMCC, TIMM13, TIMM44, TIMM50, TIPRL, TKT, TLN1, TM9SF2, TM9SF3, TM9SF4, TMCO1, TMED1, TMED10, TMED2, TMED7, TMED9, TMEM109, TMEM126A, TMEM165, TMEM43, TMEM70, TMOD3, TMPO, TMSB10, TMSB4X, TMX1, TMX3, TNPO1, TOM1L1, TOMM40, TOMM70, TOP1, TOP2A, TOP2B, TOR1AIP1, TOR1AIP2, TPD52, TPD52L2, TPI1, TPM1, TPM2, TPM3, TPM4, TPR, TPT1, TRA2B, TRAP1, TRIM21, TRIM25, TRIM28, TRIP10, TRMT6, TRNT1, TSFM, TSN, TSNAX, TTC1, TUBA1C, TUBB, TUBB2A, TUBB3, TUBB4B, TUBB6, TUFM, TWF1, TWF2, TXLNA, TXN, TXNDC12, TXNDC5, TXNDC9, TXNRD1, U2AF1, U2AF2, U2SURP, UAP1, UAP1L1, UBA1, UBA2, UBA3, UBA52, UBAP2L, UBE2I, UBE2K, UBE2N, UBE2S, UBE2V2, UBL5, UBQLN1, UBR4, UBXN4, UCHL3, UCHL5, UCK2, UFC1, UFD1, UGDH, UGGT1, UGP2, UMPS, UPF1, UPP1, UQCR10, UQCRB, UQCRC1, UQCRC2, UQCRFS1, UQCRQ, USO1, USP10, USP14, USP39, USP5, USP9X, UTP11, UTP15, UTP3, UTP4, VAPA, VAPB, VARS1, VAT1, VBP1, VCL, VCP, VDAC1, VDAC2, VDAC3, VIM, VPS26A, VPS29, VPS35, VPS4A, VTA1, WARS1, WASHC4, WDR1, WDR12, WDR43, WDR75, WDR82, XPNPEP1, XPO1, XPO5, XPO7, XPOT, XRCC5, XRCC6, XRN2, YARS1, YARS2, YBX1, YBX3, YTHDF3, YWHAB, YWHAE, YWHAG, YWHAH, YWHAQ, YWHAZ, ZC3H15, ZC3HAV1, ZFR, ZMPSTE24, ZNF185, ZNF207, ZNF622, ZNRD2
Column: 41598_2024_68510_MOESM2_ESM.xlsx-Table_S1-Gene_Symbol

Genes (880): AAK1, ABCC1, ABCF1, ABI1, ACAP2, ACBD5, ACIN1, ACLY, ACTL6A, ACTR10, ADAM9, AFAP1, AFDN, AFF4, AGRN, AHCTF1, AHNAK, AKAP12, AKAP17A, AKAP8, AKAP8L, AKT1S1, ALG3, ALKBH5, ANKHD1, ANKRD17, ANKRD54, ANKZF1, ANP32B, AP3B1, AP3D1, APBB2, APEH, API5, APTX, ARFGEF2, ARGLU1, ARHGAP1, ARHGAP12, ARHGAP29, ARHGAP5, ARHGEF2, ARHGEF7, ARK2N, ARL6IP4, ARMCX3, ARNT, ASAP1, ASAP2, ATG2B, ATN1, ATP11A, ATRX, ATXN2, ATXN2L, BABAM1, BAG2, BAG3, BAG4, BAZ1B, BBX, BCKDK, BCL10, BCL9L, BCLAF1, BCR, BICD2, BNIP2, BNIP3, BOD1L1, BOP1, BRAP, BRCA1, BRD1, BTN2A1, BUB1, BUD13, BYSL, BZW1, C11orf68, C1orf35, C2CD5, C9orf78, CAAP1, CACTIN, CAMSAP1, CAMSAP2, CAMSAP3, CANX, CAP1, CAP2, CARHSP1, CASC3, CBX1, CBX3, CBX5, CCDC25, CCDC6, CCDC86, CCNL1, CCNT2, CCNY, CD2AP, CD2BP2, CDC37, CDK11B, CDK12, CDK13, CDK7, CDS2, CDYL, CEBPD, CENPC, CEP170, CEP43, CERS2, CFAP97, CHAF1A, CHAF1B, CHAMP1, CHD1, CHD2, CHD7, CHD9, CHERP, CHLSN, CHMP2B, CHRAC1, CIAPIN1, CIC, CIRSR, CLASP1, CLASP2, CLASRP, CLINT1, CLIP2, CLK3, CLK4, CLN3, CLN6, CLNS1A, CLUH, CMTM3, CNOT12, CNOT2, CNOT3, COIL, COPA, COPS3, CPD, CPSF6, CPSF7, CROCC, CTNND1, CTPS1, CTPS2, CTR9, CTTN, CTU2, CWC22, CXorf38, DBN1, DCAF6, DCAF8, DDA1, DDX17, DDX20, DDX21, DDX23, DDX24, DDX46, DDX51, DDX54, DDX55, DEK, DGCR8, DHCR7, DHX16, DHX57, DIDO1, DKC1, DLC1, DLGAP4, DNAJA2, DNAJB6, DNAJC17, DNAJC5, DNMT1, DNPH1, DOCK7, DPF2, DSG2, DSP, DTD1, DTL, DTNBP1, DTX3L, DYNC1H1, DYNC1LI1, DYNC1LI2, DYRK1B, EAF1, EDC3, EEF1B2, EEF1D, EEF2K, EHBP1, EHD2, EI24, EIF1AD, EIF2A, EIF2B5, EIF3C, EIF3D, EIF3F, EIF4B, EIF4E, EIF4EBP1, EIF4G1, EIF5, EIF5B, ELAC2, ELF1, ENSA, EPB41L2, EPC2, EPHA2, EPRS1, EPS8L2, ERBIN, ERC1, ERCC5, ERCC6L, ERICH1, ERRFI1, ESF1, ESPL1, ESYT1, ETS1, EXOC8, F11R, FAM169A, FAM76A, FANCD2, FCHO2, FIP1L1, FKBP15, FLCN, FLII, FLNA, FLNB, FMNL2, FNBP1, FNBP4, FOSL1, FOXK1, FRMD4A, FTH1, FTSJ3, FXR2, FYTTD1, G3BP1, GABPA, GAPVD1, GATAD2A, GBF1, GCFC2, GFPT1, GGNBP2, GIGYF2, GIT1, GIT2, GNAS, GNL1, GOLGA4, GORASP2, GPATCH4, GPATCH8, GPN1, GPRASP2, GSE1, GTF2F1, GTF2F2, GTF2I, GTF3C1, GTPBP1, GTPBP4, GYS1, H1-10, H1-4, H1-5, H2AX, H3-7, HACD3, HAUS1, HAUS6, HAUS7, HDAC1, HDAC2, HDAC4, HDGF, HDGFL2, HDLBP, HECTD1, HIRIP3, HJURP, HMGA1, HMGA2, HMGN1, HMOX1, HNRNPA1, HNRNPA3, HNRNPAB, HNRNPC, HNRNPD, HNRNPK, HNRNPL, HNRNPUL2, HPS5, HSF1, HSP90AA1, HSP90AB1, HSPA8, HSPH1, HTATSF1, HUWE1, ICE1, IGF2BP2, IGF2BP3, ILF3, IMPACT, INCENP, ING5, INO80B, INTS1, INTS3, IRF2BP2, ITCH, ITSN2, IWS1, JMJD1C, JPT1, JUN, JUNB, KAT6A, KAT7, KDM1A, KDM2A, KDM5C, KIAA0930, KIDINS220, KIF1C, KIF21A, KLC2, KLC4, KLHDC4, KMT2A, KPNA2, KPNA3, KRI1, KTN1, LARP1, LARP1B, LARP4, LARP4B, LARP7, LASP1, LATS1, LBR, LEMD2, LEMD3, LENG8, LEO1, LIG1, LIMA1, LIMCH1, LIN37, LMNA, LMNB1, LMNB2, LRIG3, LRRFIP1, LSM14A, LSR, LUC7L, LUC7L2, LUC7L3, LUZP1, LYAR, LYN, MACF1, MADD, MAGED2, MAGI3, MAP1S, MAP2K2, MAP3K7, MAP4, MAP4K4, MAP7D1, MAPK1, MAPK14, MARCKS, MARCKSL1, MARVELD2, MAST2, MATR3, MBD2, MCM2, MCM3, MCM4, MDC1, MDN1, MED1, MEPCE, MET, MFAP1, MFF, MICAL3, MISP, MKI67, MLLT6, MNX1, MON2, MORC2, MPHOSPH8, MPRIP, MRE11, MRPL1, MTA1, MTFR1, MVD, MYBBP1A, MYBL2, MYEF2, MYH10, MYH9, MYO18A, MYO1C, NAA10, NAF1, NBAS, NCAPG, NCAPH2, NCBP1, NCOA3, NCOA5, NCOA7, NCOR1, NCOR2, NDE1, NDRG1, NELFE, NFATC2, NFATC2IP, NFIC, NGDN, NHLRC1, NIBAN2, NIPBL, NKAP, NKTR, NMD3, NMT1, NMT2, NOC2L, NOL8, NOLC1, NOM1, NOP14, NOP56, NOP58, NOPCHAP1, NPM1, NRDC, NSD1, NSRP1, NSUN2, NUCKS1, NUCLEOLIN, NUFIP2, NUMB, NUP155, NUP214, NUP35, NUP88, NUP98, OGFR, OSBP, OSBPL8, OSTF1, OTUD4, OTUD7B, PACSIN3, PALLD, PARG, PARVA, PATJ, PAXX, PBDC1, PBRM1, PCF11, PCGF6, PCM1, PCYT1A, PDAP1, PDCD4, PDCD5, PDHA1, PDLIM5, PDS5A, PDS5B, PEA15, PELP1, PEX19, PGM3, PGRMC1, PGRMC2, PHF2, PHF23, PHF6, PHIP, PHRF1, PI4K2A, PIEZO1, PKM, PKP2, PLA2G4A, PLCB3, PLEC, PNISR, PNN, POGZ, POLD3, POLR1F, POLR2A, POLR2M, POLR3E, POP1, PPAN, PPFIA1, PPHLN1, PPIG, PPIL4, PPME1, PPP1R18, PPP1R2B, PPP1R7, PPP4R1, PPP4R2, PPP6R3, PRCC, PRKAA1, PRKAR1A, PRKAR2A, PRKCA, PRKRA, PROSER2, PRP4K, PRPF3, PRPF38A, PRPF38B, PRPF40A, PRR12, PRRC2A, PRRC2C, PSIP1, PSMA3, PSMD1, PSMD2, PSMF1, PTBP1, PTBP3, PTGES3, PTPN2, PTPN3, PUM1, PUM2, PURB, PUS1, PVR, PWP1, PXN, RAB11FIP5, RAD21, RALBP1, RALY, RANBP10, RANBP2, RANBP3, RASA3, RB1, RB1CC1, RBBP6, RBM10, RBM12B, RBM15, RBM17, RBM25, RBM27, RBM33, RBM39, RBM5, RBM8A, RBMX, RCOR3, RECQL4, RECQL5, REEP4, REPS1, RERE, RETREG3, RFC1, RFFL, RIC8A, RIC8B, RIDA, RIF1, RIMS2, RIN1, RIOK1, RIOK2, RIOK3, RMDN3, RNF139, RNF20, RNF4, RNPS1, RPL14, RPL22L1, RPL23A, RPL37, RPLP0, RPLP2, RPP30, RPRD2, RPS3A, RPS6, RPS6KA4, RPS6KC1, RRBP1, RRP15, RRP36, RRP8, RRP9, RSF1, RSL1D1, RSRC1, RSRC2, RWDD2A, RYBP, SACK1D, SACK1H, SAFB, SAFB2, SAMTOR, SAP30BP, SASH1, SATB2, SCAF1, SCAF11, SCAF8, SCAP, SCFD1, SCML2, SCRIB, SEC62, SEPTIN2, SEPTIN9, SERBP1, SETD2, SETX, SF1, SF3A1, SF3B1, SF3B2, SFSWAP, SGK3, SGPP1, SGTA, SGTB, SH2D4A, SH3BP5L, SHCBP1, SIPA1L3, SIRT1, SIRT2, SKIC2, SLBP, SLC12A4, SLC12A6, SLC16A1, SLC16A7, SLC20A1, SLC20A2, SLC23A2, SLC2A13, SLC38A1, SLC39A7, SLC4A1AP, SLC4A7, SLC7A6OS, SLTM, SMARCA2, SMARCC1, SMARCC2, SMC3, SMC4, SMIM13, SMN1, SNCAIP, SNIP1, SNRNP200, SNRNP70, SNTB2, SNW1, SON, SORBS3, SORT1, SOWAHC, SP100, SPAG9, SPEN, SPINDOC, SPMIP9, SPTBN1, SQSTM1, SRPK1, SRPRA, SRRM1, SRRM2, SRSF1, SRSF10, SRSF11, SRSF2, SRSF3, SRSF4, SRSF5, SRSF6, SRSF7, SRSF8, SRSF9, SSB, SSR3, SSRP1, STK10, STK11, STK11IP, STK26, STK3, STK4, STRN, STT3B, STX4, SUB1, SUDS3, SUPT6H, TADA3, TAF2, TAF6, TAOK1, TARS1, TASOR, TASOR2, TBC1D4, TCEA1, TCF20, TCOF1, TEX2, TGM2, THOC5, THRAP3, THUMPD1, TIMELESS, TJAP1, TJP1, TJP2, TLE4, TMEM184B, TMEM237, TMEM40, TMF1, TMPO, TMX1, TOE1, TOP2A, TOP2B, TOPORS, TOR1AIP1, TP53, TP53BP1, TPD52L2, TRA2A, TRA2B, TRAF3IP3, TRIM16, TRIM32, TRIO, TRIP10, TRIP12, TTC7B, TTF1, TUBA1C, TXLNA, TXNDC9, U2AF2, U2SURP, UBA1, UBAP2L, UBR4, UBTF, UCK2, UFL1, UHRF1, UPF1, USP10, USP15, USP20, USP24, USP34, USP36, USP39, USP47, USP8, UTP14A, UTP18, UTP3, VCPIP1, VIM, VPS4A, VPS4B, VPS50, WAC, WAPL, WASHC2A, WBP4, WDR43, WDR44, WDR55, WDR62, WDR75, WNK1, WRNIP1, WSB1, WTAP, WWC1, WWP2, XPC, XPO4, XRN2, YBX1, YBX3, YTHDC1, ZBTB7A, ZC3H13, ZC3H18, ZC3H4, ZC3H8, ZC3HAV1, ZC3HC1, ZCRB1, ZFAND3, ZFC3H1, ZFP91, ZFR, ZMYM2, ZMYM4, ZNF106, ZNF148, ZNF217, ZNF318, ZNF451, ZNF609, ZNF638, ZNF687, ZNF768, ZNF800, ZRANB2, ZRSR2, ZSWIM8
Column: 41598_2024_68510_MOESM2_ESM.xlsx-Table_S2-Gene_Symbol

Genes (25): AKAP12, ASAP1, CALU, CAND1, CHORDC1, EIF1AX, GRB2, GYS1, HIBCH, HMOX1, HPCAL1, IVD, MAPK1, MARCKS, NCEH1, PPME1, RPN2, SERBP1, SERPINH1, SLC3A2, SLC7A5, STT3B, TFAM, TPM4, YWHAZ
Column: 41598_2024_68510_MOESM2_ESM.xlsx-Table_S3-Gene_B

Paper: PMC11369111
